Paper: PMC7713433
Source: Rummagene, which extracts columns of genes from supplementary tables. Genes are given as human symbols even where the study used another organism, and not in the table's order.

Column: 41598_2020_Article_78204.nxml--Unnamed_0
Caption: and osteogenic biomarkers that are increased in active disease could potentially be altered by anti-IL-**1**  Potential to change after secukinumab in all, CRP-low and CRP-high patientsCRPESRDKK-1IL-6IL-31MMP-3ROBO4S100A9Tie-2VCAM-1CD40 LigandEndoglinIL-33OsteopontinS100A8SOSTTNF-alphaVEGF-A
Genes (11): CRP, DKK1, ESR1, IL31, IL6, MMP3, ROBO4, S100A8, S100A9, SOST, TNF
